Gene lists read by software from the paper's tables and supplementary files (Rummagene). Names were converted to human gene symbols, whatever the organism studied; row order is not kept.

Genes (267): IGF2R, SERPINE1, CCL15, LTA, NTF3, RETN, TLR2, HBEGF, CCL27, PI3, FLT3LG, TSLP, WIF1, CGA, B2M, IL3, PDCD1, FGF19, EGF, FLT1, TNF, PDGFRB, SPP1, FGF7, OLR1, TGFB3, IL6ST, PLAUR, MMP2, IL10RB, ICAM3, CCL16, EPCAM, AXL, TGFB1, TGFA, BMP4, EDA2R, CCL14, FLT4, SERPINA4, CD14, LCN2, IGFBP3, GDF2, GH1, FTL, TNFRSF9, LYVE1, FCGR2B, TNFRSF14, ERBB3, ANGPT1, IL13, CXCL1, IL36R, NOTCH1, IL16, KDR, CCL22, MET, IL9, INHBA, DKK1, IL17A, LGALS3, IGF2, IL4, TNFRSF17, HGF, BMP2, CCL20, AGRP, SIGLEC9, TF, SCARB2, MUC1, TNFRSF21, IFNAR2, CXCL12, CCL18, OSM, MUC16, PRL, IL2RA, CCL11, EGFR, SELE, C5, CXCL9, HAVCR1, KIT, ADIPOQ, CRP, IL18RAP, CXCL6, PF4, IL1R2, TREM1, ANGPT2, IL33R, KLK14, IGFBP2, TNFRSF10A, CCL17, MMP1, CXCL8, GDNF, AR, AGER, CDH1, CCL8, CSF1R, CD40, CCL23, IL1A, IL31, CCL19, RARRES2, TNFRSF8, BTC, ENO2, GDF15, FRZB, IL17RA, SIGLEC5, NID1, PDGFB, ICAM1, LGALS7, ANG, CXCL16, IL33, CALCA, TYRO3, IL12B, IL5, IGFBP1, IL18BP, MMP9, FABP2, BCAM, TPO, TIMP1, VEGFD, PLG, CEACAM1, FGF2, IL1R1, CCL4, CXCL10, FAS, IFNG, IL2, TNFSF13, FST, VCAM1, IL2RB, TNFRSF1A, IL10, CCL26, MICB, LGMN, IL7, MMP13, IL21R, THBD, IGFBP6, VEGFA, TGFB2, NAP1L4, IL17B, NBL1, TG, TNFRSF18, NGF, VEGFC, ENG, CCL28, IGFBP4, MMP3, CRIPTO, IFNL2, MBL2, TIMP4, ADAM17, PDGFA, IL24, FGF4, NRG1, TEK, TNFSF14, NRCAM, MMP10, CTSS, KLK3, LIF, TNFRSF10D, PIGF, IL11, IL21, NGFR, BRD2, MMP8, CXCL13, FAP, IFNL1, CEACAM5, ANGPTL4, CSF1, BDNF, CSF3, CD40LG, TNFRSF10C, ADAM9, IL12A, MME, MICA, PROK1, AFP, CSF2, CCL3, ICAM2, IL13RA2, IGF1, INS, KITLG, CCL24, ERBB2, CCL25, MST1, CXCL11, IL23A, IL1B, CXCL5, TNFRSF1B, NTF4, IL15, GPNMB, BMP5, IL1RN, TNFRSF11B, CTSL, CCL5, CCL21, CCL13, CXCR2, LEP, CCL1, NCAM1, CD80, XCL1, IGF1R, CCL7, TNFRSF6B, ALCAM, IL6R, TIMP2, IL17F, CCL2, PECAM1, MIF, IL2RG, FASLG, IL6, CD200, IL13RA1
Column: srep19272-s1.doc-2-Table_S2_Proteins_measured_with_cytokine_antibody_array_Quantibody_Human_Cytokine_Antibody_Array_6000_2
Caption: Supplementary Information

Paper: PMC4725366
